Paper: PMC6608557
Source: Rummagene, which extracts columns of genes from supplementary tables. Genes are given as human symbols even where the study used another organism, and not in the table's order.

Column: fnins-13-00643.nxml--Gene; fnins-13-00643.nxml--Protein
Caption: called ODZ4 that are associated with patient families displaying Essential Tremor movement disorder (see **Table 1**)  Genetic mutations impinging upon the structure of latrophilins, teneurins, FLRTs and CNTN6 associated with human disordersLPHN2LPHN3TENM1TENM3TENM4FLRT3CNTN6
Genes (7): ADGRL2, ADGRL3, CNTN6, FLRT3, TENM1, TENM3, TENM4
